Paper: PMC10964321
Source: Rummagene, which extracts columns of genes from supplementary tables. Genes are given as human symbols even where the study used another organism, and not in the table's order.

Column: Table1.pdf-0-Unnamed_7; Table1.pdf-1-Unnamed_7
Genes (7): EDEM2 HELZ HTRA2 ME1 NAP1L1 RHO SLC24A3

Column: Table1.pdf-2-Human
Genes (6): AGPAT2 ATRNL1 CYP2R1 KCNB2 MACROD1 MYO16

Column: Table1.pdf-3-Human_ortholog_gene
Genes (9): ARMC9 CNTN3 FOCAD ILDR2 INO80 MINDY3 NBEA NFIX TTC27

Column: Table1.pdf-7-TMEM161B
Genes (5): CCT3 DHX40 DMBX1 GRIN2B ITGA8
